Gene lists read by software from the paper's tables and supplementary files (Rummagene). Names were converted to human gene symbols, whatever the organism studied; row order is not kept.

Genes (642): AAK1, ABL1, ABL2, ACVR1, ACVR1B, ACVR1C, ACVR2A, ACVR2B, ACVRL1, ADCK1, ADCK2, ADCK5, ADK, ADPGK, AK1, AK2, AK3, AK4, AK5, AK7, AKT1, AKT2, AKT3, ALK, ALPK1, ALPK2, ALPK3, AMHR2, ANKK1, ARAF, ATM, ATR, AURKA, AURKB, AURKC, AXL, BCKDK, BCR, BLK, BMP2K, BMPR1A, BMPR1B, BMPR2, BMX, BRAF, BRD2, BRD3, BRD4, BRDT, BRSK1, BRSK2, BTK, BUB1, BUB1B, CALM1, CALM2, CALM3, CAMK1, CAMK1D, CAMK1G, CAMK2A, CAMK2B, CAMK2D, CAMK2G, CAMK2N1, CAMK4, CAMKK1, CAMKK2, CAMKV, CASK, CDC42BPA, CDC42BPB, CDC42BPG, CDC7, CDK1, CDK10, CDK11A, CDK11B, CDK12, CDK13, CDK14, CDK15, CDK16, CDK17, CDK18, CDK19, CDK2, CDK20, CDK3, CDK4, CDK5, CDK5R1, CDK6, CDK7, CDK8, CDK9, CDKL1, CDKL2, CDKL3, CDKL4, CDKL5, CDKN1A, CDKN3, CERK, CERT1, CHEK1, CHEK2, CHKA, CHKB, CHUK, CILK1, CIT, CKB, CKM, CKMT1B, CKMT2, CLK1, CLK2, CLK3, CLK4, CMPK1, COQ8A, COQ8B, CSF1R, CSK, CSNK1A1, CSNK1A1L, CSNK1D, CSNK1E, CSNK1G1, CSNK1G2, CSNK1G3, CSNK2A1, CSNK2A2, DAPK1, DAPK2, DAPK3, DBF4, DCAKD, DCK, DCLK1, DCLK2, DCLK3, DDR1, DDR2, DGKA, DGKB, DGKD, DGKE, DGKG, DGKH, DGKI, DGKK, DGKQ, DGKZ, DGUOK, DMPK, DSTYK, DTYMK, DYRK1A, DYRK1B, DYRK2, DYRK3, DYRK4, EEF2K, EGFR, EIF2AK1, EIF2AK2, EIF2AK3, EIF2AK4, EPHA1, EPHA10, EPHA2, EPHA3, EPHA4, EPHA5, EPHA6, EPHA7, EPHA8, EPHB1, EPHB2, EPHB3, EPHB4, EPHB6, ERBB2, ERBB3, ERBB4, ERN1, ETNK1, ETNK2, FASTK, FCSK, FER, FES, FGFR1, FGFR2, FGFR3, FGFR4, FGR, FLT1, FLT3, FLT4, FN3K, FN3KRP, FRK, FYN, GAK, GALK1, GALK2, GCK, GK, GK2, GNE, GRK1, GRK2, GRK3, GRK4, GRK5, GRK6, GRK7, GSK3A, GSK3B, GUCY2C, GUCY2D, GUCY2F, GUK1, HASPIN, HCK, HIPK1, HIPK2, HIPK3, HIPK4, HK1, HK2, HK3, HKDC1, HSPB8, HUNK, IGF1R, IKBKB, IKBKE, ILK, INSR, INSRR, IP6K1, IP6K2, IP6K3, IPMK, IRAK1, IRAK2, IRAK3, IRAK4, ITK, ITPK1, ITPKA, ITPKB, ITPKC, JAK1, JAK2, JAK3, KDR, KHK, KIT, KSR1, KSR2, LATS1, LATS2, LCK, LIMK1, LIMK2, LMTK1, LMTK2, LMTK3, LRRK1, LRRK2, LTK, LYN, MADD, MAK, MAP2K1, MAP2K2, MAP2K3, MAP2K4, MAP2K5, MAP2K6, MAP2K7, MAP3K1, MAP3K10, MAP3K11, MAP3K12, MAP3K13, MAP3K14, MAP3K15, MAP3K19, MAP3K2, MAP3K20, MAP3K3, MAP3K4, MAP3K5, MAP3K6, MAP3K7, MAP3K8, MAP3K9, MAP4K1, MAP4K2, MAP4K3, MAP4K4, MAP4K5, MAPK1, MAPK10, MAPK11, MAPK12, MAPK13, MAPK14, MAPK15, MAPK3, MAPK4, MAPK6, MAPK7, MAPK8, MAPK9, MAPKAPK2, MAPKAPK3, MAPKAPK5, MARK1, MARK2, MARK3, MARK4, MAST1, MAST2, MAST3, MAST4, MASTL, MATK, MELK, MERTK, MET, MINK1, MKNK1, MKNK2, MLKL, MOS, MRC2, MST1R, MTOR, MUSK, MVK, MYLK, MYLK2, MYLK3, MYLK4, MYO3A, MYO3B, NADK, NAGK, NEK1, NEK10, NEK11, NEK2, NEK3, NEK4, NEK5, NEK6, NEK7, NEK8, NEK9, NLK, NME1, NME2, NME3, NME4, NME5, NME6, NME7, NPR1, NPR2, NRBP1, NRBP2, NRK, NTRK1, NTRK2, NTRK3, NUAK1, NUAK2, OBSCN, OXSR1, PACSIN1, PAK1, PAK2, PAK3, PAK4, PAK5, PAK6, PANK1, PANK2, PANK3, PANK4, PAPSS1, PASK, PBK, PCK1, PCK2, PDGFRA, PDGFRB, PDIK1L, PDK1, PDK2, PDK3, PDK4, PDPK1, PDXK, PEAK1, PFKFB1, PFKFB2, PFKFB3, PFKFB4, PFKL, PFKM, PFKP, PGK1, PGK2, PHKA1, PHKA2, PHKB, PHKG1, PHKG2, PI4K2A, PI4K2B, PI4KA, PI4KB, PIK3C3, PIK3CA, PIK3CB, PIK3CD, PIK3CG, PIK3R4, PIM1, PIM2, PIM3, PINK1, PIP4K2A, PIP4K2B, PIP4K2C, PIP5K1A, PIP5K1B, PIP5K1C, PIP5KL1, PKDCC, PKLR, PKM, PKMYT1, PKN1, PKN2, PKN3, PLK1, PLK2, PLK3, PLK4, PMVK, PNCK, PRAG1, PRKAA1, PRKAA2, PRKACA, PRKACB, PRKACG, PRKAR2A, PRKCA, PRKCB, PRKCD, PRKCE, PRKCG, PRKCH, PRKCI, PRKCQ, PRKCZ, PRKD1, PRKD2, PRKD3, PRKDC, PRKG1, PRKG2, PRKRA, PRKX, PRP4K, PRPS1, PRPS2, PSKH1, PSKH2, PTK2, PTK2B, PTK6, PTK7, PXK, RAF1, RBKS, RET, RFK, RIOK1, RIOK2, RIOK3, RIPK1, RIPK2, RIPK3, RIPK4, RNASEL, ROCK1, ROCK2, ROR1, ROR2, ROS1, RPRD1A, RPS6KA1, RPS6KA2, RPS6KA3, RPS6KA4, RPS6KA5, RPS6KA6, RPS6KB1, RPS6KB2, RPS6KC1, RPS6KL1, RSKR, RYK, SBK1, SCYL1, SCYL2, SCYL3, SGK1, SGK2, SGK3, SHPK, SIK1, SIK2, SIK3, SLK, SMG1, SNRK, SPEG, SPHK1, SPHK2, SRC, SRMS, SRPK1, SRPK2, SRPK3, STK10, STK11, STK16, STK17A, STK17B, STK24, STK25, STK26, STK3, STK31, STK32A, STK32B, STK32C, STK33, STK35, STK36, STK38, STK38L, STK39, STK4, STK40, STRADA, STRADB, STYK1, SYK, TAF1, TAF1L, TAOK1, TAOK2, TAOK3, TBCK, TBK1, TEC, TEK, TESK1, TESK2, TEX14, TGFBR1, TGFBR2, TIE1, TK1, TK2, TKFC, TLK1, TLK2, TNIK, TNK1, TNK2, TNNI3K, TP53RK, TPD52L3, TPK1, TRIB1, TRIB2, TRIB3, TRIM28, TRIM33, TRIO, TRPM6, TRPM7, TRRAP, TSSK1B, TSSK2, TSSK3, TSSK4, TSSK6, TTBK1, TTBK2, TTK, TTN, TWF1, TWF2, TXK, TYK2, TYRO3, UCK1, UCK2, UCKL1, UGP2, UHMK1, ULK1, ULK2, ULK3, ULK4, VRK1, VRK2, VRK3, WEE1, WHR1, WNK1, WNK2, WNK3, WNK4, XYLB, YES1, ZAP70
Column: elife-16220-supp2.xlsx-shRNA_Kinome_Screen-Target_ID
Caption: of T21 cells relative to D21 cells, respectively (Figure 4B, Figure 4—figure supplement 1, **Supplementary file 2**)  Fibroblast kinome shRNA screen analysis.DESeq2 analysis of kinome shRNA screens in T21 versus D21 fibroblasts. Columns include: (A) TRC number (B) shRNA targeting location (C) Chromosome, (D) Genomic coordinates, (E) Gene strand, (F) Gene name, (G) RefSeq ID (H) basemean (average read count across all samples), (I) basemeanD21 (average read count across all D21 samples), (J) basemeanT21 (average read count across all T21 samples), (K) foldChange (basemeanT21/basemeanD21), (L) log2FoldChange, (M) foldChange_adj (DESeq2 adjusted fold change), (N) log2FoldChange_adj, (O) pval (p-value), (P) padj (Benjamini-Hochberg adjusted p-value).DOI: http://dx.doi.org/10.7554/eLife.16220.025

Genes (368): AAK1, ABL1, ACVR1, ACVR1B, ACVR1C, ACVR2B, ADCK1, ADCK2, ADCK5, ADPGK, AK3, AK4, AK5, AKT1, AKT2, AKT3, ALK, ALPK1, ALPK2, ALPK3, AMHR2, ARAF, ATM, ATR, AURKA, AURKB, AXL, BCKDK, BMP2K, BMPR2, BRAF, BRD2, BRD3, BRDT, BRSK1, BRSK2, BUB1B, CALM1, CALM3, CAMK1, CAMK1G, CAMKK1, CAMKK2, CDC42BPA, CDC42BPB, CDC42BPG, CDC7, CDK1, CDK13, CDK14, CDK17, CDK19, CDK2, CDK20, CDK3, CDK4, CDK6, CDK7, CDKL2, CDKL4, CDKN3, CERK, CERT1, CHEK1, CHKA, CILK1, CKB, CKMT1B, CKMT2, CLK1, CLK3, CLK4, CSNK1A1, CSNK1A1L, CSNK1E, CSNK1G1, CSNK1G2, DAPK1, DAPK2, DCK, DCLK1, DCLK2, DCLK3, DGKA, DGKE, DGKK, DGUOK, DMPK, DSTYK, DTYMK, DYRK1A, DYRK2, DYRK3, EEF2K, EIF2AK1, EIF2AK4, EPHA1, EPHA3, EPHA5, EPHA6, EPHA7, EPHA8, EPHB1, EPHB2, EPHB3, EPHB6, ERBB3, ERBB4, FASTK, FCSK, FES, FGFR1, FGR, FLT1, FLT3, FLT4, FN3K, FN3KRP, FRK, FYN, GAK, GALK2, GK, GNE, GRK2, GRK3, GRK6, GSK3A, GSK3B, GUCY2F, HIPK2, HIPK4, HK1, HK2, HSPB8, HUNK, IKBKE, INSR, INSRR, IP6K1, IP6K2, IP6K3, IPMK, IRAK1, IRAK2, IRAK4, ITPK1, ITPKA, ITPKB, ITPKC, JAK1, KDR, KIT, KSR1, KSR2, LATS1, LATS2, LMTK1, LMTK2, LMTK3, LRRK1, LTK, LYN, MAK, MAP2K1, MAP2K4, MAP3K1, MAP3K10, MAP3K13, MAP3K14, MAP3K15, MAP3K4, MAP3K5, MAP3K6, MAP3K7, MAP3K9, MAP4K1, MAP4K2, MAP4K3, MAP4K4, MAPK1, MAPK12, MAPK13, MAPK14, MAPK3, MAPK6, MAPK7, MAPK9, MAPKAPK2, MAPKAPK3, MARK4, MAST1, MAST2, MAST3, MASTL, MELK, MERTK, MINK1, MLKL, MRC2, MST1R, MTOR, MUSK, MVK, MYLK, MYLK2, MYLK4, NADK, NAGK, NEK1, NEK10, NEK4, NEK5, NEK7, NEK8, NEK9, NME1, NME2, NME5, NME7, NPR1, NPR2, NRBP1, NTRK1, NTRK2, NUAK1, OBSCN, PAK1, PAK5, PAK6, PANK1, PANK3, PAPSS1, PCK1, PDGFRA, PDGFRB, PDIK1L, PDK2, PDK3, PDK4, PEAK1, PFKFB1, PFKFB2, PFKL, PFKP, PGK1, PGK2, PHKB, PHKG1, PI4K2A, PI4K2B, PI4KB, PIK3CA, PIK3CD, PIK3R4, PIM1, PIM2, PIP4K2A, PIP4K2B, PIP4K2C, PIP5K1A, PIP5K1B, PIP5KL1, PKDCC, PKLR, PKM, PKN2, PLK1, PNCK, PRKAA2, PRKACB, PRKCA, PRKCE, PRKCG, PRKCH, PRKCI, PRKCZ, PRKD1, PRKD2, PRKD3, PRKDC, PRKG2, PRPS1, PRPS2, PSKH1, PTK2B, PTK6, PTK7, RAF1, RBKS, RET, RFK, RIOK3, RIPK1, RIPK2, RIPK4, RNASEL, ROCK1, ROS1, RPRD1A, RPS6KA2, RPS6KA5, RPS6KB1, RPS6KB2, RPS6KC1, RSKR, RYK, SBK1, SCYL3, SGK1, SGK3, SIK1, SIK2, SIK3, SLK, SMG1, SPEG, SPHK1, SPHK2, SRMS, SRPK2, SRPK3, STK16, STK17B, STK24, STK31, STK32A, STK32C, STK36, STRADB, TAF1L, TAOK1, TAOK3, TBCK, TEC, TESK1, TESK2, TEX14, TGFBR1, TGFBR2, TK1, TLK1, TNK1, TNNI3K, TP53RK, TPK1, TRIB1, TRIB2, TRIM28, TRRAP, TSSK1B, TSSK2, TSSK3, TTBK1, TTK, TTN, TWF2, TYK2, UCK2, UCKL1, UGP2, UHMK1, ULK1, VRK2, WEE1, WNK1, WNK4, YES1
Column: elife-16220-supp2.xlsx-Up_adjp_0_05-Gene

Genes (338): AAK1, ABL1, ACVR1B, ACVR2A, ACVR2B, ACVRL1, ADCK2, ADCK5, AK1, AK4, AKT2, ALK, ALPK3, AMHR2, ATM, AURKB, AXL, BCR, BLK, BMP2K, BMPR1B, BMX, BRAF, BRD3, BRD4, BRSK2, BTK, BUB1, BUB1B, CALM2, CALM3, CAMK1, CAMK1D, CAMK2B, CAMK2D, CAMK2G, CAMK4, CAMKV, CDC42BPA, CDC7, CDK10, CDK11A, CDK11B, CDK12, CDK13, CDK14, CDK15, CDK18, CDK19, CDK4, CDK5, CDK9, CDKL3, CERK, CERT1, CHKB, CIT, CKM, CKMT1B, CLK2, CLK3, CLK4, CMPK1, CSNK1A1L, CSNK1D, CSNK1G1, CSNK1G2, CSNK1G3, CSNK2A2, DAPK1, DBF4, DCAKD, DCLK1, DDR1, DGKA, DGKB, DGKE, DGKH, DGKQ, DMPK, DYRK1B, DYRK3, DYRK4, EGFR, EIF2AK3, EPHA1, EPHA2, EPHA4, EPHA5, EPHA7, EPHB2, EPHB4, ERBB2, ERBB3, ETNK2, FER, FGFR2, FGFR3, FGR, FLT3, FLT4, FN3KRP, FRK, GALK1, GALK2, GCK, GK2, GRK1, GRK3, GRK5, GRK7, GSK3B, GUCY2C, GUK1, HCK, HIPK2, HK1, HUNK, IKBKB, ILK, IP6K1, IP6K2, IRAK1, IRAK3, ITK, ITPKB, ITPKC, JAK1, JAK2, JAK3, KHK, KSR2, LATS1, LATS2, LMTK2, LTK, LYN, MADD, MAP2K1, MAP2K2, MAP2K4, MAP2K5, MAP2K6, MAP2K7, MAP3K1, MAP3K13, MAP3K20, MAP3K3, MAP3K5, MAP3K7, MAP3K8, MAP4K1, MAP4K2, MAP4K3, MAPK10, MAPK11, MAPK14, MAPK4, MAPK6, MAPK7, MAPK8, MAPK9, MAPKAPK2, MAPKAPK3, MAPKAPK5, MARK1, MARK3, MAST1, MAST2, MAST4, MELK, MET, MKNK1, MKNK2, MRC2, MTOR, NADK, NAGK, NEK4, NEK6, NME1, NME4, NME6, NME7, NPR2, NRBP1, NRBP2, NRK, NTRK1, NTRK2, NTRK3, NUAK1, PACSIN1, PAK1, PAK2, PAK3, PAK4, PANK4, PAPSS1, PASK, PCK1, PCK2, PDK1, PDK3, PDPK1, PDXK, PEAK1, PFKFB1, PFKFB4, PGK1, PHKA2, PHKB, PHKG1, PI4K2B, PI4KA, PIK3CB, PIK3R4, PIM3, PINK1, PIP5K1A, PIP5K1C, PIP5KL1, PKDCC, PKLR, PKN1, PKN3, PLK1, PLK2, PLK3, PLK4, PMVK, PRAG1, PRKAA1, PRKAA2, PRKACG, PRKCD, PRKCE, PRKCQ, PRKCZ, PRKD1, PRKD2, PRKD3, PRKG2, PRKX, PRP4K, PRPS1, PSKH2, PTK2, PTK2B, PTK7, RAF1, RET, RFK, RIOK1, RIOK3, RIPK1, RIPK3, RIPK4, ROCK1, ROCK2, ROS1, RPRD1A, RPS6KA1, RPS6KA4, RPS6KA5, RPS6KB1, RPS6KB2, RPS6KC1, RSKR, RYK, SCYL1, SGK1, SGK3, SIK2, SLK, SMG1, SPEG, SRMS, SRPK1, STK10, STK16, STK17A, STK17B, STK24, STK25, STK3, STK32A, STK32B, STK32C, STK35, STK38, STK40, STRADA, STRADB, STYK1, SYK, TAOK3, TEC, TEK, TESK2, TEX14, TGFBR1, TGFBR2, TIE1, TK1, TK2, TKFC, TLK1, TLK2, TNIK, TPD52L3, TPK1, TRIB1, TRIO, TRPM7, TRRAP, TSSK1B, TSSK3, TSSK6, TTBK2, TXK, TYK2, TYRO3, UCK1, UCK2, UCKL1, UGP2, UHMK1, ULK3, VRK1, VRK2, VRK3, WEE1, WNK1, WNK2, WNK3, YES1, ZAP70
Column: elife-16220-supp2.xlsx-Dn_adjp_0_05-Gene

Genes (132): AAK1, ACVR1, ADCK2, ADPGK, AK3, AK5, AMHR2, ATM, BMP2K, BRD2, BRD3, BRDT, BUB1B, CAMKK1, CDK1, CDK14, CDK17, CDK19, CDK2, CDK3, CDKL4, CDKN3, CERK, CHEK1, CILK1, CKMT2, CSNK1A1, CSNK1E, DAPK1, DAPK2, DSTYK, EIF2AK1, EPHA3, EPHA7, EPHB2, EPHB3, EPHB6, ERBB3, FASTK, FGR, FLT3, FN3K, GNE, GRK3, GRK6, GSK3A, GUCY2F, HIPK4, HK2, HSPB8, IPMK, IRAK1, IRAK2, ITPK1, ITPKA, JAK1, KDR, KSR1, LATS2, LMTK2, LMTK3, LRRK1, MAP3K9, MAP4K2, MAP4K3, MAPK1, MAST3, MERTK, MLKL, MRC2, MTOR, MUSK, NAGK, NEK1, NEK10, NEK5, NEK8, NEK9, NME5, NTRK2, OBSCN, PANK1, PDGFRA, PDK3, PDK4, PI4K2A, PI4K2B, PIK3R4, PIM1, PIM2, PIP4K2C, PIP5KL1, PKM, PRKAA2, PRKACB, PRKCA, PRKCH, PRKDC, PSKH1, PTK7, RBKS, RET, RIOK3, RIPK4, RPRD1A, RPS6KA5, RPS6KC1, RSKR, SBK1, SGK1, SGK3, SIK1, SIK2, SMG1, SRPK2, STK31, STK32C, STRADB, TAF1L, TEC, TESK1, TLK1, TNNI3K, TP53RK, TPK1, TSSK3, TTBK1, TTN, TYK2, UCKL1, WNK4, YES1
Column: elife-16220-supp2.xlsx-Up_Dn_2_shRNAs-Up

Genes (113): ABL1, ACVR1B, ADCK2, ALK, ATM, AXL, BLK, BMX, BRAF, BRSK2, CAMK1, CAMK1D, CAMKV, CDC42BPA, CDC7, CDK10, CDK11B, CDK12, CDK14, CDK18, CDK5, CDK9, CKM, CLK3, CLK4, CSNK1D, CSNK1G2, DCAKD, DGKB, DYRK1B, EGFR, EPHA2, EPHA4, EPHA5, FER, FN3KRP, FRK, GALK1, GALK2, GRK1, GRK5, GUCY2C, HK1, IKBKB, ILK, IRAK3, ITPKC, KSR2, LYN, MAP2K4, MAP3K3, MAP3K5, MAP4K2, MAPK11, MAPK14, MAPK9, MAPKAPK3, MARK1, MARK3, MAST4, MELK, MET, MKNK1, MRC2, NADK, NME1, NME6, NRBP1, NRK, NTRK3, PACSIN1, PDK1, PDPK1, PDXK, PFKFB1, PGK1, PHKB, PIP5K1A, PIP5K1C, PKDCC, PKN1, PMVK, PRAG1, PRKACG, PRKCD, PRKCZ, PRKG2, PRKX, PTK2, RAF1, RET, ROS1, SGK3, SMG1, STK16, STK3, STK32B, STK35, STRADA, TGFBR2, TIE1, TK1, TK2, TPD52L3, TRPM7, TSSK6, TTBK2, UCK2, ULK3, VRK1, WNK2, WNK3, ZAP70
Column: elife-16220-supp2.xlsx-Up_Dn_2_shRNAs-Down

Genes (8): ADCK2, ATM, CDK14, MAP4K2, MRC2, RET, SGK3, SMG1
Column: elife-16220-supp2.xlsx-Up_Dn_2_shRNAs-Common_to_be_excluded

Genes (22): BMP2K, BRD2, CDK1, DSTYK, EPHA7, GSK3A, GUCY2F, HIPK4, IRAK1, JAK1, MAP4K3, MTOR, PI4K2A, PI4K2B, PIK3R4, PIP4K2C, PRKDC, RPS6KA5, STRADB, TNNI3K, TYK2, YES1
Column: elife-16220-supp2.xlsx-Up_Dn_2_shRNAs-Up_3

Genes (14): BRAF, CDK18, CDK9, ILK, ITPKC, MAP3K3, MAPK9, NRBP1, NRK, PKDCC, PRAG1, PRKACG, TSSK6, VRK1
Column: elife-16220-supp2.xlsx-Up_Dn_2_shRNAs-Down_3

Genes (10): BCL2L11, GAPDH, GBP5, IFI27, IFNAR1, IFNGR2, IL10RB, ISG15, MX1, TBX21
Column: elife-16220.nxml--Antibody
Caption: IFI27IFITM1MX1MX2OAS1OAS2

Genes (6): IFI27, IFITM1, MX1, MX2, OAS1, OAS2
Column: elife-16220.nxml--Gene_ID
Caption: IFI27IFITM1MX1MX2OAS1OAS2

Paper: PMC5012864
